Source: Rummagene, which extracts columns of genes from supplementary tables. Genes are given as human symbols even where the study used another organism, and not in the table's order.

Genes (21): BMP2, CSPG4, EGFR, EMX1, FGFR1, FGFR2, FGFR3, GAPDH, GFAP, GSX2, ID2, ID4, NKX2-1, NKX2-2, NKX6-1, OLIG1, OLIG2, PLP1, SOX9, SP1, SP3
Column: v1.xml-Table_1-Protein

Paper: PMC4395472
